Paper: PMC5349971
Gene lists read by software from the paper's tables and supplementary files (Rummagene). Names were converted to human gene symbols, whatever the organism studied; row order is not kept.

Column: oncotarget-07-87064-s004.xlsx-Table_S3-Unnamed_1
Caption: that share a similar expression trend during 3D morphogenesis (blue lines) (Figure 6A, and **Supplementary Table S3**)
Genes (830): ABCA12, ABCC2, ABCC9, ABCG1, ABHD14B, ABI3BP, ABL2, ABLIM1, ACADSB, ACLY, ACO1, ACOT9, ACSL1, ACSL3, ACSS2, ACTR3, ADAM19, ADAM9, ADAMTS1, ADAMTS6, ADGRD2, ADGRL2, ADRA1B, ADRB2, ADSS1, AFAP1, AGL, AHCTF1, AHDC1, AHNAK2, AKR1C1, AKR1C2, ALAS1, ALDH1A3, ALDH2, ALDH3A1, ALOX15B, AMIGO2, AMOTL2, ANAPC16, ANGPTL4, ANLN, ANTXR2, ANXA6, APH1A, APOBEC3C, APOBEC3G, APOD, APOE, APOO, AQP5, AREG, ARF4, ARHGAP21, ARHGAP23, ARHGAP29, ARHGAP5, ARHGEF2, ARHGEF28, ARID4B, ARL5A, ARMC12, ARMCX6, ARPC5, ARPC5L, ARSA, ASL, ASNS, ASS1, ASTN2, ATF3, ATG101, ATM, ATP11C, ATP13A2, ATP6V0D1, ATR, ATRX, AUTS2, AXL, BAK1, BASP1, BBS5, BCAR3, BDH1, BDKRB2, BEAN1, BEST2, BEX2, BHLHE40, BIRC2, BLVRA, BNIP3, BRWD3, BUB1, BZW1, C1orf116, C1orf162, C1orf21, C1orf54, C3, C5orf46, CA12, CA2, CABP5, CALM1, CALM2, CALML3, CALU, CAP1, CAPNS1, CARHSP1, CARS1, CAVIN1, CBS, CBX4, CCBE1, CCDC8, CCDC88B, CCDC9B, CCN1, CCN2, CCNB1, CCNG1, CCNY, CD109, CD40LG, CD58, CDC42EP1, CDC42EP2, CDH16, CDH23, CDH4, CDK12, CDK2AP1, CDKN1B, CDKN2A, CEBPD, CENPM, CHAC1, CHCHD10, CHIC2, CHST14, CIB1, CIMIP5, CISD1, CITED2, CLEC2B, CLIC6, CLK1, CLMN, CLMP, CMPK1, CNN3, COL12A1, COL1A1, COL4A1, COL4A2, COPS2, CORO1B, COX7C, CPA4, CREM, CRIM1, CSRP1, CSTA, CTC1, CUL2, CXCL1, CXCL8, CYLC2, CYP4F22, CYTH3, DAB2IP, DCAF8L2, DCBLD2, DCLK1, DCN, DDAH1, DDX10, DDX3X, DGCR6, DHCR24, DHCR7, DIPK2A, DKK1, DLC1, DLX2, DLX4, DNAAF6, DNAJB11, DNAJC1, DNAJC10, DOCK6, DOK6, DPP7, DPP9, DPY19L4, DPY30, DPYSL3, DRC5, DRD4, DTD1, DTNA, DUSP14, DUSP23, DUSP5, DUSP7, DYNC1H1, DYSF, EBI3, ECE1, ECH1, EFEMP1, EFHD2, EFNA1, EGR1, EIF3L, EIF4EBP1, ELAC1, ELMOD2, ELOVL6, EMC10, EMP2, ENDOD1, ENG, ENO2, ENTPD2, EPAS1, EPHA2, EPN3, EREG, ERRFI1, ESD, ESF1, EXD3, EXT2, EXTL3, F2RL2, F3, FAM110D, FAM111B, FAM131A, FAM180B, FAM20C, FAP, FASN, FBH1, FBLN1, FBN1, FBXL16, FBXL18, FBXO17, FBXO32, FGFR1, FJX1, FLI1, FLNB, FOS, FOXO1, FOXR1, FOXRED2, FTL, FZD2, GAD1, GADD45A, GADD45B, GCC2, GCLM, GDF15, GDI2, GGPS1, GHRL, GIPC1, GJB2, GLMP, GLRX, GLS, GLUD1, GM2A, GNA13, GNB2, GNG11, GOT1, GPC1, GPR153, GPR176, GPR68, GPRC5C, GPT2, GSTM4, GTPBP4, H1-0, H1-10, H2AC11, H2AC12, H2AC4, H2AC8, H2AJ, H2BC11, H2BC12, H2BC13, H2BC26, H3C10, H4C2, HABP4, HCST, HDAC5, HDAC9, HHLA2, HMGA1, HMGA2, HMGCL, HMGCS1, HMOX1, HNRNPA0, HNRNPAB, HOMER3, HOOK2, HOXB2, HPGD, HR, HSD17B1, HSD17B7, HSD3B7, HSPA1A, HSPA4, HSPA9, HSPG2, HSPH1, HTRA1, HYDIN, ID1, ID3, IDH2, IDI1, IER2, IFI30, IFNGR1, IGBP1, IGF2BP3, IGFBP4, IGFBP6, IL13RA1, IL13RA2, IL4R, IL6R, IL6ST, IMPA2, INPP5A, INPP5D, INSIG1, INSYN2B, IQCN, IRX3, ISLR, ITGA3, ITGA6, ITGAV, ITGB1, ITGB5, ITPRIP, JAG1, JAG2, JPH2, JPH3, KCNMA1, KCNMB4, KCNN4, KCTD12, KCTD17, KDSR, KIAA0930, KIAA1217, KIF16B, KIF20B, KIF5B, KIFC1, KITLG, KLF5, KLF6, KNL1, KNSTRN, KPNA2, KRABD1, KRT7, KRTAP5-1, KYNU, L1CAM, LAMP1, LDLR, LGALS3, LHFPL5, LIF, LIMA1, LINGO2, LIPG, LMO7, LOXL2, LPAR1, LRP1, LRRC20, LRRFIP2, LSM12, LSM14B, LSP1, LSR, LSS, LTBP2, LTV1, LYL1, MAB21L3, MAOA, MAP1B, MAP2K3, MAPK10, MAPKAPK2, MAPRE1, MAPRE2, MAPT, MBNL2, MBOAT2, MC2R, MCCC1, MCL1, MCM10, MCM3, MCRIP1, MECOM, MELK, MFAP2, MGLL, MGMT, MGST1, MICAL1, MISP, MME, MMP1, MMP14, MMP2, MOBP, MPZL3, MRC2, MRI1, MRPL17, MRPL39, MTHFD1L, MTHFD2, MTMR12, MTPN, MTSS2, MVD, MXI1, MYADM, MYDGF, MYO1C, MYO5C, NAA20, NDP, NDUFB7, NECTIN2, NEDD4L, NEFL, NETO2, NF2, NFIX, NHERF2, NIPAL2, NME4, NME7, NMNAT3, NNMT, NOTCH1, NOTCH3, NOVA2, NPAS2, NQO1, NR1I3, NRG1, NRP1, NRSN1, NSG1, NT5DC3, NTM, NTN4, NUP155, NUP93, NUTF2, NXF1, NYAP1, OBSCN, ODF2L, OGFRL1, OLAH, OPHN1, OPTN, ORAI1, ORC4, OSBP2, OSBPL8, P3H3, P4HA3, PADI3, PAFAH1B1, PANX1, PAQR5, PARP10, PARP16, PCDH7, PCK2, PCSK9, PDCL3, PDE2A, PDIA6, PDLIM4, PDLIM7, PDP2, PEG10, PERP, PFKP, PGAP6, PGD, PHF21A, PHGDH, PHLDA1, PHLDB1, PI3, PIEZO1, PIK3R1, PIM3, PITPNM3, PKN1, PLA2G12A, PLA2G4A, PLA2R1, PLAU, PLAUR, PLCXD3, PLD6, PLEKHA6, PLK2, PLK3, PMEPA1, PNPLA4, PNRC1, POLD4, POLM, PPA1, PPIG, PPL, PPP1CC, PPP1R15A, PPP4R1, PPP6R1, PRC1, PRCP, PRNP, PROSER2, PRRX2, PRSS23, PRSS8, PSAT1, PSD4, PSMC3, PSMD1, PSMD11, PSTPIP2, PTGES, PTGFRN, PTGS2, PTN, PTPRF, PTPRZ1, PTRH1, PVR, PXDN, PYGL, RAB35, RAB3B, RAB40C, RAI14, RANBP10, RAP2C, RAPH1, RARA, RASA4, RAX2, RBBP7, RBM17, RBM25, RBPMS, RECQL, RGMB, RHOC, RHOG, RNASEH1, RNF11, RNF187, RNF44, ROBO3, RORC, RPE65, RPL14, RPL27, RPL31, RPL39, RPS12, RPS15, RPS17, RPS7, RPSA2, RRBP1, RREB1, RRP36, RSU1, RUSC2, S100A8, S100A9, SAA1, SACK1A, SACS, SBK1, SCARA3, SCARB1, SCD, SCG5, SCNN1G, SCPEP1, SDC4, SEC14L2, SEC31B, SEC61A1, SECTM1, SELENON, SELENOW, SEMA4A, SEPHS1, SERINC2, SERPINE1, SERPINE2, SERTAD1, SESN1, SESN2, SESN3, SEZ6L2, SGCB, SGK1, SGPP2, SH2D5, SH3BP2, SH3RF1, SH3TC1, SHISA9, SIPA1L3, SIT1, SLC16A2, SLC1A5, SLC20A1, SLC25A37, SLC26A2, SLC27A3, SLC2A6, SLC35E4, SLC38A12, SLC38A2, SLC39A13, SLC39A6, SLC3A2, SLC5A12, SLC6A15, SLC6A8, SLC71A2, SLC7A5, SLC8A1, SLCO4A1, SLIT3, SLITRK5, SLITRK6, SLPI, SLTM, SMC4, SMG9, SMIM29, SMPD1, SNRPB, SNRPG, SNX16, SOCS4, SOD2, SORBS3, SOWAHA, SOX17, SOX9, SP140, SPARC, SPATA18, SPATA22, SPATC1L, SPATS2L, SPCS3, SPHK1, SPINT2, SPPL2A, SPSB1, SPTLC3, SQLE, SRMS, SS18L1, SSTR3, STAG2, STK17A, STMP1, STXBP5, SUSD2, SYNPO, SYT14, SYT7, SYT8, TAGLN2, TARS1, TASOR2, TEAD2, TEAD3, TERT, TEX28, TFPI2, TFRC, TGFB2, TGFBI, TGFBR3, THBS1, THOC2, THSD4, TINAGL1, TM4SF1, TMED9, TMEM109, TMEM154, TMEM212, TMEM263, TMEM40, TMEM54, TMEM63C, TMEM98, TMSB4X, TMT1A, TMTC3, TMX3, TNFAIP3, TNFRSF12A, TNFRSF13B, TNNI2, TOP1MT, TOPBP1, TOR3A, TP53I11, TP53INP1, TPBG, TPM1, TPM2, TRAM1, TRAM2, TREM2, TREML2, TRIB3, TRIM16, TRIM29, TRIOBP, TRMT6, TRPS1, TSC22D3, TSLIG3B, TSPAN5, TSPAN9, TUBD1, TUFT1, TWF2, TXNIP, TXNL4A, UAP1, UAP1L1, UBASH3B, UBE2E3, UBTD1, UGT8, UPP1, UQCRH, UQCRHL, UTF1, VASP, VAT1, VCAN, VEGFA, VEGFC, VEZT, VIPR1, VOPP1, VPS13B, VPS25, VPS37B, VSNL1, WASHC4, WDR43, WNT5B, WWTR1, XAB2, XBP1, XDH, XPOT, XRCC6, YES1, YTHDF2, YWHAB, YWHAG, ZAP70, ZBED5, ZDHHC17, ZDHHC20, ZDHHC5, ZFYVE28, ZMYND11, ZNF292, ZNF337, ZNF33B, ZNF410, ZNF608, ZNF770, ZNF85, ZW10, ZYX

Column: oncotarget-07-87064-s003.xlsx-Table_S2-Unnamed_1
Caption: both HME1Ctrl and HME1403 at different stages of morphogenesis (Supplementary Figure S8, based on **Supplementary Table S2**)
Genes (117): ABCC2, ACADM, AGR2, ANXA11, ANXA6, APOD, ARF4, ARSD, BAG1, BAK1, BCCIP, BCL2L1, BIRC3, BUB3, CA12, CALM1, CAPG, CAPNS1, CAPZA1, CCND1, CD9, CDH18, CDK6, CDKN2B, CITED2, CLU, CRYAB, CSNK1D, CTSD, CTSK, CTSZ, DAD1, DLG5, DUSP4, EGR1, EIF3E, EMP1, EPS8, ERBB2, ETS1, FHL2, G6PD, GATA3, GRB10, GSN, H1-0, HSD17B1, HSPA1A, ID1, IGFBP4, IGFBP6, IL1A, IL1B, IRF1, ITGB5, JUNB, KIF2C, KLF10, KLF5, LAMB1, LMNA, MAOA, MAPKAPK2, MGP, MLLT11, MUC1, MYC, NEU1, NQO1, NUDT21, NUDT4, PAK4, PDCD4, PLAT, PRKCZ, PRLR, PTK2B, PTPN1, RAB3D, RARG, RPL12, RPL13, RPL14, RPL28, RPL38, RPS17, RPS21, RPS3, RPS6KB1, S100A8, SART1, SCARB1, SDC4, SERPINB2, SERPINE1, SLC25A20, SLC35F2, SLC7A5, SOX9, SPARC, SPINT2, SREBF1, ST6GALNAC2, STAT1, STC2, TIMP3, TM4SF1, TNFRSF1A, TPM1, TPM2, TUBG2, UBE2C, UBE2N, UGCG, UPP1, WWOX, ZFP36L1
